Paper: PMC6145291
Source: Rummagene, which extracts columns of genes from supplementary tables. Genes are given as human symbols even where the study used another organism, and not in the table's order.

Column: gutjnl-2017-314454supp002.xlsx-GWAS_catalogue-GWAS_reported_genes
Genes (14): ACMSD, ADH1B, CELA2A, COL4A6, CXCR4, DRD2, EBF1, JAZF1, MCM6, NFIB, RAB3GAP1, SETD5, SLC7A9, UBXN4

Column: gutjnl-2017-314454supp002.xlsx-eQTLs-eQTL-gene
Genes (234): ABCC1, ABCF3, ABTB3, ACAD8, ACER3, ACTN1, ADAD2, ADAT1, ADCY7, AGMAT, AKAP6, ANKK1, ANKRA2, ANKRD27, APLP2, ARHGEF19, ARHGEF28, ARL15, ARLN, ARPC4, BAG3, BCAR1, BEX3, BRD7, BRK1, BTF3, C11orf71, C9orf72, CACNA1F, CACUL1, CAMK1, CAPN2, CASP2, CASP9, CCDC50, CCL20, CCNT2, CD4, CDIPT, CELA2A, CELA2B, CEP89, CER1, CFDP1, CHCHD6, CHST13, CHST6, CHURC1, CKAP2, CLCNKA, CLEC4C, CLEC5A, CLINT1, COL4A2, CREB5, CTAGE15, CTAGE6, CTDSP2, CTRB1, CTRB2, CTRC, CTSC, CTSZ, CXCR4, DARS1, DDI2, DENND10, DENND11, DMKN, DNAJC16, DRD2, EFHD2, EIF3A, EMC3, EPHA1, EPHB1, EPHB6, FAAP24, FABP2, FABP5, FAM171A1, FAM204A, FAM25C, FAM25G, FBLIM1, FGFBP2, FST, GAPT, GLG1, GPR183, GRK5, GSTK1, GSTT1, GTF2H1, GUK1, HIBADH, HPS5, HSPB1, HSPB7, INPP5F, IRF8, IRS2, ITGB2, ITM2C, JAZF1, KEL, KMO, LCT, LRP3, LRRC26, LRRC32, MAP3K19, MAP6D1, MCCC1, MCM6, METTL14, MGAM, MGLL, MKNK2, MLKL, MRGPRX3, MRGPRX4, MYBPC2, MYO7A, MYOZ2, NANOS1, NBPF1, NCAPD3, NDUFS4, NECAP2, NFIB, NOMO3, NREP, NSA2, NUDT19, OAT, OR2H1, OR9A2, OR9A4, PALLD, PDCD5, PDE5A, PDGFD, PDPR, PHYHD1, PLEKHM2, PLOD1, PLXNA1, PPARA, PPP6C, PRDM4, PRDX3, PRKCB, PRSS1, PRSS2, PSMD7, PWP1, R3HDM1, RAB15, RAB1A, RAB3C, RAB3GAP1, RAI14, RFWD3, RNF145, SAAL1, SDHB, SEC13, SEC24D, SERGEF, SERPINF1, SET, SETD5, SFXN3, SFXN4, SLC25A19, SLC25A34, SLC39A9, SLC7A5, SLC7A9, SOFU1, SPATA21, SPEN, SPR, SRARP, SRGAP3, SZRD1, TADA3, TAS2R3, TAS2R4, TAS2R5, TAX1BP1, TCAF2, TCFL5, TDRD12, TEAD4, TENT4B, THAP12, THSD7B, THUMPD3, TMEM163, TMEM170A, TMEM263, TMEM51, TMEM82, TMPRSS5, TPH1, TPM2, TRPV6, TSKU, TTC12, UBXN4, UGP2, USP53, UTP15, UTS2B, WNT11, XYLT1, YEATS2, ZDHHC21, ZFP1, ZMIZ1, ZNF429, ZNF430, ZNF431, ZNF493, ZNF66, ZNF714, ZNF738, ZNF85, ZNRF1, ZRANB3, ZSCAN26, ZYX
